Paper: PMC13683350
Source: Rummagene, which extracts columns of genes from supplementary tables. Genes are given as human symbols even where the study used another organism, and not in the table's order.

Column: 41467_2026_77847_MOESM6_ESM.xlsx-marker_genes_cd4-names
Genes (748): A2M, ABCA5, ABCD2, ABHD17A, ABHD17B, ABTB3, ACSF3, ACSL4, ACTG1, ACTN4, ACVR1, ACVR2A, ADA2, ADAM19, ADAM8, ADARB1, ADCY9, ADD3, AFDN, AFG2A, AGAP1, AHCYL2, AHNAK, AHR, AHSA1, AKT3, ALOX5AP, ANGEL2, ANKMY1, ANKRD33B, ANKS1A, ANTXR2, ANXA1, ANXA2, ANXA5, ANXA6, AOAH, AOPEP, AP2M1, AP2S1, APMAP, APOBEC3C, APOBEC3G, APP, APRT, AQP3, ARF6, ARHGAP5, ARHGEF3, ARID5A, ARL15, ARPC1B, ARPC3, ARPC4, ARRDC2, ARRDC3, ASCC3, ATAD5, ATF3, ATF7IP2, ATG2B, ATOSA, ATP5F1D, ATP5F1E, ATP5MF, ATP8B2, ATP8B4, ATP9A, ATRX, ATXN7L1, AURKAIP1, AVL9, BABAM2, BACH2, BAG3, BAX, BAZ2A, BAZ2B, BBS9, BCAP31, BCKDHB, BCL2, BCL2L11, BHLHE40, BIN1, BRD9, BRK1, BSG, BST2, BTN3A2, CADM1, CALM3, CAMKMT, CAP1, CAPN7, CAPNS1, CARD8, CARMIL1, CASP4, CASS4, CATSPERB, CCDC141, CCDC146, CCDC167, CCDC7, CCDC85B, CCND2, CCND3, CD109, CD226, CD27, CD320, CD3D, CD3E, CD3G, CD4, CD63, CD81, CD82, CD83, CD84, CD8A, CD8B, CDC25B, CDK19, CDK6, CDK8, CEACAM21, CEBPB, CEBPZ, CENPK, CENPP, CEP128, CEP78, CEP95, CEPT1, CERS6, CFAP210, CFL1, CHD9, CHST12, CITED2, CLIC1, CLIP4, CLYBL, CMC1, CMSS1, CMTM7, CNN2, CNPY3, COMMD10, COPA, CORO1A, CORO1B, COTL1, COX5A, COX8A, CPNE8, CPQ, CRIP1, CROCC, CSGALNACT1, CSRNP1, CST7, CSTB, CTSD, CTSW, CUBN, CYBA, CYFIP2, DAAM1, DBI, DCAF8, DDB2, DDI2, DDIT4, DDX60, DDX60L, DECR1, DENND1A, DENND2D, DENND6A, DGKA, DGKH, DHRSX, DHX36, DIAPH2, DIMT1, DIPK1A, DISC1, DNAJB1, DOCK9, DOK2, DOK6, DPP4, DRAP1, DSTN, DTHD1, DUSP1, DUSP4, DUSP5, DYNLL1, E2F3, EBP, ECH1, EEA1, EFHD2, EHBP1, EHD4, EIF1B, EIF4A3, EIF4G3, EMP3, ENC1, ENO1, EOMES, ERC1, EXOC6B, FAAH2, FAM135A, FAM13A, FAM3C, FAM53B, FARS2, FBXL17, FBXO38, FBXW11, FBXW5, FCMR, FER, FERMT3, FEZ2, FHIT, FILIP1L, FKBP1A, FKBP5, FLNA, FLT3LG, FMN1, FNDC3B, FNTA, FOCAD, FOSL2, FRMD4B, FRY, FRYL, FUBP3, FURIN, FUT8, FXYD5, FYB1, GAB2, GAB3, GABARAPL2, GADD45B, GALNT1, GALNT3, GAPDH, GAPVD1, GATA3, GCC2, GIMAP4, GLIPR2, GNAI2, GNAQ, GPD2, GPHN, GPM6A, GPR155, GPR171, GPR65, GPR68, GRAMD1B, GSDMD, GSTK1, GSTP1, GZMA, GZMH, GZMK, HABP4, HAVCR2, HCST, HDAC7, HDAC8, HDGFL3, HERC4, HEXIM1, HIBADH, HIPK3, HLA-DMA, HLA-DPA1, HLA-DPB1, HLA-DQA1, HLA-DRA, HLA-DRB1, HLA-DRB5, HMBOX1, HMGA1, HOPX, HPRT1, HSP90AB1, HSPA1A, HSPA1B, HSPA8, HSPD1, HSPE1, HSPH1, ICAM2, ID2, IER2, IFI27L2, IFI44, IFITM1, IFITM2, IFNG, IFNGR1, IKZF2, IKZF3, IL12RB2, IL15, IL18R1, IL2RB, IL2RG, IL32, IL7R, IMMP2L, INPP4B, INPP5A, INVS, IRAG2, IRF2BP2, IRS2, ISG15, ITGA6, ITGAL, ITGAM, ITGB1, ITGB2, ITGB7, ITPKB, JAK2, JAZF1, JPT1, KAT2B, KCNAB2, KCNQ5, KIAA0825, KIAA1328, KIF5C, KLF7, KLRG1, KLRK1, KPNA1, KPNA5, LARS1, LAT, LCORL, LDLR, LDLRAD4, LEF1, LGALS1, LGALS3, LIME1, LIMS1, LMNA, LMO4, LPAR6, LPIN2, LPP, LSP1, LTB, LY6E, LYST, M6PR, MACF1, MACO1, MAF, MAL, MAP1LC3B, MAP2K2, MAP3K1, MAP3K5, MAP3K8, MAP4K4, MAPKAP1, MAST4, MAT2A, MB21D2, MBD5, MCTP2, MDFIC, METTL15, MFHAS1, MFNG, MGAT5, MGMT, MGST3, MIB1, MICU1, MIF, MPP7, MPZL3, MXD1, MXD4, MYBL1, MYL6, MYO1D, MYO1F, MYO9A, NAB1, NAMPT, NCALD, NDUFA11, NDUFA12, NDUFA3, NDUFAF7, NDUFB10, NDUFB11, NDUFB7, NDUFS7, NELL2, NFATC3, NFIL3, NICOL1, NKG7, NME2, NOSIP, NPAT, NPDC1, NR3C2, NR4A3, NRIP1, NUCB2, NUP107, NUP205, NUP98, OAZ1, ORC5, OSBPL3, PACS1, PAM, PARK7, PARP4, PASK, PATJ, PBX4, PCED1B, PCNX2, PDE4A, PDE4B, PDE8A, PECAM1, PELI2, PFKFB3, PGAP1, PHC3, PHF1, PHLDA1, PHTF2, PIK3IP1, PIK3R4, PIM1, PIM3, PITPNC1, PKM, PKP4, PLAAT4, PLAC8, PLCB1, PLCL1, PLCL2, PLEC, PLEK, PLEKHA1, PLEKHA5, PLIN2, PLP2, PLXNC1, POLD4, POLR2L, POU2F2, PPDPF, PPIA, PPIL4, PPP1CA, PPP1R15A, PPP1R18, PPP3CB, PPWD1, PRDX1, PRDX2, PRELID1, PRF1, PRH1, PRKCA, PRNP, PRR5L, PSMB10, PSMB4, PSMB8, PSMB9, PSMC5, PSME1, PSME2, PTGER4, PTPN4, PTPRM, PYCARD, PYHIN1, R3HDM1, R3HDM2, RAB27A, RABAC1, RABGAP1, RAC2, RAD51B, RANGAP1, RAP2B, RARS1, RASGRF2, RBCK1, RBM3, RBMS1, RC3H2, RCOR3, RERE, REX1BD, RFLNB, RFTN1, RGCC, RGS1, RGS2, RIF1, RNF19B, RNH1, ROCK2, RRBP1, RSPRY1, RUNX1, S100A10, S100A11, S100A6, S1PR4, SAMD3, SAMD9L, SAMHD1, SATB1, SBF2, SCFD2, SCMH1, SCML4, SCYL2, SDCCAG8, SDF4, SELENOH, SELENOW, SELL, SELPLG, SEPTIN1, SEPTIN11, SEPTIN2, SERF2, SERINC5, SERPINB9, SERTAD1, SESN1, SESN3, SESTD1, SFMBT1, SFXN1, SGMS1, SH3BGRL3, SH3BP5, SH3D19, SHISA5, SIL1, SIRPG, SIT1, SKI, SKIL, SLAMF6, SLAMF7, SLC26A3, SLC2A3, SLC30A7, SLC38A9, SLC39A10, SLC7A5, SLC9A9, SLF1, SLFN12L, SMAD3, SMAD4, SMAD7, SMDT1, SMURF2, SNED1, SNRNP200, SNTB1, SNX13, SNX25, SOCS1, SOCS3, SOS1, SOS2, SPATS2L, SPN, SPON2, SRP54, SRRT, SRSF10, SSBP2, SSBP3, SSBP4, ST6GAL1, ST8SIA1, STAM, STAT5A, STAU2, STEAP1B, STING1, STX18, STX8, SUMF1, SUPT20H, SUPT3H, SVIL, SYNE1, SYNE3, SYNJ2, SYTL1, SYTL3, TAF1, TAFA1, TAGLN2, TALDO1, TANGO6, TASOR2, TASP1, TBC1D10C, TBC1D19, TBC1D32, TBC1D5, TBCB, TBCK, TBL1X, TCP11L2, TDRD3, TESPA1, TEX264, TGFBR1, TGFBR3, THEMIS, TIAM1, TIGIT, TIMP1, TLN1, TMBIM4, TMEM123, TMEM156, TMEM160, TMEM178B, TMEM65, TMTC2, TNFAIP8, TNFRSF14, TNFRSF9, TNFSF10, TNFSF8, TNIK, TOP2B, TOX, TP63, TPI1, TPK1, TPM4, TPST2, TRADD, TRAF3IP3, TRAPPC1, TRIM22, TRIM44, TRMT112, TRPS1, TSHZ2, TSPO, TSPYL2, TTBK2, TTC3, TTC39B, TTC39C, TTN, TUBA1A, TUBA1C, TUBA4A, TUBB4B, TUBGCP5, TWF2, TXK, TXN, TYMP, UBASH3B, UBE2L6, UBE2R2, UBE2S, UBE3A, UBE4A, UCP2, USP28, USP32, USP37, USP46, USP53, UST, UTY, VAPB, VASP, VAV3, VCL, VIM, VPS37B, WAS, XAF1, XKR6, XPC, XYLT1, YTHDC2, ZBTB10, ZBTB20, ZC3H6, ZC3H8, ZCCHC17, ZEB2, ZFAND2A, ZFP36, ZFYVE28, ZHX2, ZMAT3, ZMIZ1, ZMYM4, ZNF254, ZNF506, ZNF518A, ZNF609, ZNF708, ZNF83, ZNF91, ZYX

Column: 41467_2026_77847_MOESM6_ESM.xlsx-marker_genes_cd8-names
Genes (1032): A2M, ABCA5, ABCB1, ABRACL, ABTB3, ACAP1, ACOT7, ACSL3, ACSL4, ACSS1, ACVR1, ACYP2, ADAM17, ADAM19, ADAM22, ADCY3, ADCY9, ADGRG1, ADGRG5, ADIPOR2, AFTPH, AGAP1, AGO2, AGPAT4, AGPAT5, AHCYL2, AKT3, ALKBH7, ALYREF, AMBRA1, AMD1, ANAPC11, ANAPC16, ANK3, ANKMY1, ANKRD28, ANKRD49, ANKS1A, ANP32B, ANP32E, ANTXR2, ANXA2, AOAH, APBA2, APBB1IP, APPL2, ARHGAP10, ARHGAP11A, ARHGAP11B, ARHGAP12, ARHGAP19, ARHGAP25, ARHGAP35, ARHGAP5, ARHGEF18, ARHGEF3, ARNT, ARPC1B, ARPP19, ARRDC3, ASPH, ASPM, ATAD2, ATAD2B, ATAD5, ATF2, ATF7IP2, ATG2A, ATM, ATOSA, ATP10A, ATP13A3, ATP5F1E, ATP5MC2, ATP5PD, ATP6V1B2, ATP8B4, ATP9A, ATRN, ATXN7L1, AUH, AUTS2, AVL9, B3GAT1, BABAM2, BANF1, BARD1, BAZ1B, BAZ2B, BBS9, BCAS3, BCKDHB, BCL2, BCL2L11, BHLHE40, BICDL1, BIN1, BIRC2, BIRC3, BLM, BLVRA, BMAL1, BRCA1, BRCA2, BRD1, BRD10, BRI3BP, BRIP1, BRWD1, BST2, BTBD9, BTF3, BTG2, BTG3, BTN3A1, BTN3A2, BUB1B, C1orf21, C21orf58, CAB39, CADM1, CAMK4, CAMKMT, CAPN7, CARD8, CARHSP1, CARNMT1, CASK, CASP8, CASP8AP2, CASZ1, CATSPERB, CBR4, CBX3, CBX4, CBX5, CCDC12, CCDC141, CCDC144A, CCDC146, CCDC167, CCDC186, CCDC28B, CCDC57, CCDC69, CCDC7, CCDC93, CCL3, CD109, CD2, CD226, CD27, CD28, CD48, CD6, CD82, CD84, CDC37L1, CDC40, CDC7, CDCA4, CDCA7, CDK2AP2, CDK8, CEACAM21, CENPE, CENPF, CENPK, CENPM, CENPP, CENPU, CENPX, CEP128, CEP152, CEP78, CEP95, CEP97, CFAP20, CFAP210, CHAF1A, CHD6, CHD9, CHEK1, CHIC2, CHM, CHORDC1, CHST12, CIP2A, CIRBP, CIT, CKAP2, CKLF, CKS2, CLDND1, CLIC1, CLIC3, CLSPN, CMC1, CMC2, CMIP, CMTM7, CNN2, COPZ1, CORO1B, COTL1, COX5A, COX6B1, COX7A2L, COX7C, COX8A, CPD, CPNE1, CRADD, CREM, CRIM1, CROCC, CRPPA, CRY1, CSGALNACT1, CSNK1G3, CSRP1, CSTB, CTLA4, CTNNAL1, CTPS1, CTSW, CWF19L2, CX3CR1, CXCR3, CYFIP2, CYLD, CYP51A1, DARS1, DCAF6, DDHD1, DDI2, DDIT4, DDX24, DDX39A, DDX3Y, DDX60, DEK, DENND2D, DENND3, DEPDC1B, DGKA, DGKD, DGKH, DHFR, DHX36, DIAPH2, DIAPH3, DIP2A, DNA2, DNAAF9, DNAJB1, DNAJC3, DNAJC9, DNMT1, DOCK11, DOCK5, DOCK9, DPP8, DPYSL2, DTHD1, DTL, DTYMK, DUSP1, DUSP10, DUSP16, DUSP2, DUSP4, DUT, DYNC1LI2, DZIP3, E2F3, E2F7, ECH1, ECT2, EEA1, EEF1G, EEF2, EEIG2, EFR3A, EHBP1, EIF1B, EIF3G, EIF4E3, EIF4G3, ELL2, ELP4, ENO1, ENOX2, ENTPD1, EOMES, ERGIC1, ETV6, EXOC6B, EXT1, EZH2, F2R, FABP5, FAM217A, FAM53C, FAM91A1, FANCA, FANCC, FANCD2, FANCI, FANCL, FAR1, FBXL17, FBXO11, FBXO5, FBXW11, FCGR3A, FCMR, FCRL6, FDPS, FEN1, FGFBP2, FGR, FH, FHIP2A, FHIT, FKBP11, FKBP1A, FKBP5, FLNB, FNDC3B, FNIP1, FOSL2, FRY, FRYL, FUT8, GAB3, GABARAPL1, GABARAPL2, GABPB1, GADD45B, GALNT3, GAPVD1, GATA3, GCC2, GEN1, GGA2, GGCT, GIMAP1, GIMAP2, GIMAP4, GK5, GLCCI1, GMFG, GMNN, GNA13, GNPTAB, GPD2, GPHN, GPSM3, GRAP2, GRK5, GSAP, GSTCD, GTF2B, GYPC, GZMK, GZMM, H1-2, H1-3, H1-5, H2AC11, H2AC20, H2AX, H2AZ1, H2AZ2, H3C2, H3C4, H4C3, H4C5, HAVCR2, HCFC1, HDAC7, HDAC8, HDAC9, HDGF, HEATR5B, HEG1, HELLS, HERC4, HINT2, HIPK2, HIVEP1, HIVEP2, HIVEP3, HLA-DQA1, HLA-DRB5, HMGA1, HMGB2, HMGN2, HNRNPAB, HNRNPF, HNRNPH3, HNRNPLL, HOPX, HPGD, HSPA1A, HSPA1B, HSPA5, HSPE1, HSPH1, ICOS, IDI1, IER2, IER5, IFIT2, IFITM1, IFITM2, IFNGR1, IKZF2, IKZF3, IKZF5, IL21R, IL7R, ILKAP, IMMP2L, ING3, INO80D, INPP4A, INPP4B, IRAG2, ISCA1, ISG20, ITGA1, ITGAL, ITGAM, ITSN2, JAK2, JAKMIP2, JAZF1, JMJD6, JUN, JUNB, KAT2B, KCNQ5, KDM5B, KDM5D, KHDC1, KHSRP, KIAA0825, KIAA1328, KIF11, KIF15, KIF18A, KIF1B, KIF22, KIFAP3, KLF3, KLF6, KLHL20, KLHL24, KLRC1, KLRD1, KLRG1, KNL1, KNTC1, KRAS, KRR1, L3MBTL3, LAMTOR2, LAPTM4A, LCK, LCORL, LDLRAD4, LIG1, LIMD2, LIME1, LIN54, LLGL2, LMBR1L, LMBRD1, LMNB1, LPCAT1, LPP, LRIG1, LRRC8B, LSM4, LSM5, LTB, LYAR, LYN, LYST, M6PR, MACO1, MACROH2A1, MAD2L2, MADD, MAF, MAML2, MAN1A1, MANBA, MAP2K5, MAP2K6, MAP3K20, MAP3K8, MAP4K3, MAPK1, MAPK14, MAPKAP1, MAPRE2, MARCHF6, MARCHF7, MASTL, MBD5, MBP, MBTPS1, MCL1, MCM2, MCM3, MCM4, MCM5, MCM6, MCM7, MCMBP, MCUB, MEF2D, MEGF9, MELK, METTL14, METTL15, MFNG, MGAT5, MGMT, MIDN, MINDY3, MKI67, MMS22L, MPG, MPP7, MRPL12, MRPL27, MRPL37, MRPL51, MRPL52, MSH2, MSH6, MVB12B, MVD, MX1, MXD4, MYBL1, MYL12A, MYLIP, MYO3B, MYO6, MYO9A, MYSM1, MZT2A, N4BP1, N4BP2L2, NAB1, NABP1, NACA, NAMPT, NASP, NBN, NBPF12, NCAPD2, NCAPD3, NCAPG, NCAPG2, NCAPH, NCK2, NCOA3, NDC1, NDC80, NECAP1, NELL2, NFATC1, NFATC2, NFKB2, NFKBIA, NLK, NME1, NME7, NOCT, NOL4L, NOP10, NOSIP, NPTN, NR1D2, NR4A2, NRIP1, NSD2, NT5C3A, NUCB2, NUCKS1, NUDT1, NUF2, NUP155, NUP160, NUP210, NUP50, NUP85, NUSAP1, OASL, OAT, OAZ1, OCIAD2, OPA1, OSBPL5, OST4, OTULIN, OXNAD1, P2RY10, PA2G4, PACS1, PACSIN2, PAG1, PAICS, PAPOLA, PARK7, PARPBP, PATJ, PATL2, PBXIP1, PCLAF, PCNA, PCNX2, PDCD4, PDE4B, PDGFD, PDLIM5, PDXDC1, PECAM1, PELI2, PER1, PGAM1, PGLS, PHC3, PHF14, PHF19, PHLDA1, PHLPP1, PHTF2, PIGB, PIGK, PIK3AP1, PIK3C2A, PIK3IP1, PIK3R5, PIM3, PITPNC1, PKM, PKP4, PLAAT4, PLAC8, PLCXD2, PLEKHA1, PLEKHA2, PLEKHA5, PLK4, PLP2, PLXNC1, PMAIP1, PMVK, POFUT4, POLA1, POLD3, POLD4, POLE, POLE2, POLQ, POLR2A, POLR2E, POLR3E, PPIA, PPIF, PPM1L, PPP1R15A, PPP2R2A, PPP2R2B, PPP4R3B, PRC1, PRDX1, PRDX3, PRF1, PRH1, PRIM2, PRKACB, PRKCA, PRKCE, PRKD3, PRKDC, PRKX, PRMT2, PRPF19, PRPS2, PRR11, PRSS23, PSMB10, PSMB4, PSMC3, PSMD5, PSTPIP2, PTBP1, PTK2B, PTMS, PTPN12, PTPN4, PTPRE, PTTG1, PXN, PYCARD, PZP, RAB12, RAB22A, RAB27B, RAB37, RABGEF1, RAC2, RAN, RANBP1, RANBP2, RAP1A, RAP1GAP2, RAP2A, RAP2B, RAPGEF2, RAVER1, RBBP8, RBCK1, RBL1, RBM26, RBM38, RBPJ, RCOR1, RCOR3, RCSD1, RELB, RELL1, RERE, RESF1, RFC3, RFC4, RFWD3, RFX3, RFX7, RGS1, RGS10, RGS19, RGS2, RINT1, RIOK3, RNASEH2C, RNF157, RNMT, RPGR, RPRD1B, RRM1, RRM2, RSBN1, RSRC2, RUNX2, RUVBL1, S1PR4, SAE1, SAMD3, SAMD9L, SAMHD1, SAMSN1, SAR1A, SASS6, SBDS, SBF2, SCMH1, SCML4, SDCBP, SDCCAG8, SEL1L, SELL, SEPSECS, SEPTIN1, SEPTIN2, SERPINB9, SERTAD1, SESTD1, SETBP1, SETD2, SFMBT1, SGMS1, SGPP2, SH3GLB1, SHCBP1, SIAH2, SIDT1, SIPA1L1, SIRPG, SIT1, SIVA1, SKA2, SKI, SKIL, SLA, SLA2, SLAMF6, SLBP, SLC12A2, SLC12A6, SLC14A1, SLC15A4, SLC17A5, SLC25A5, SLC25A6, SLC26A3, SLC2A3, SLC38A2, SLC39A10, SLC39A11, SLC4A4, SLC7A6, SLC9A9, SLCO4C1, SLFN12L, SLFN5, SLU7, SMAD3, SMAD7, SMC1A, SMC2, SMC3, SMC4, SNIP1, SNRPB, SNRPD3, SNTB1, SNX13, SNX17, SNX9, SOD2, SPG11, SPOCK2, SPON2, SPPL2A, SQSTM1, SRBD1, SRSF4, SS18, SSBP3, SSR2, SSRP1, ST3GAL5, ST6GAL1, ST8SIA4, ST8SIA6, STAMBPL1, STARD4, STAT3, STAU2, STEAP1B, STIL, STMN1, STOM, STRN3, STX7, STX8, SUCLG2, SUMF1, SUSD1, SVIP, SYF2, SYNJ1, SYTL2, SYTL3, TAB2, TACC3, TAF10, TALDO1, TANK, TASOR2, TBC1D19, TBC1D2B, TBC1D31, TBC1D32, TBC1D4, TBC1D5, TBCK, TBL1X, TBX21, TC2N, TDRD3, TENT4B, TENT5C, TESPA1, TEX264, TFDP1, TGFBR1, TGFBR2, THADA, TIAL1, TIGIT, TIPARP, TMEM109, TMEM117, TMEM135, TMEM161B, TMEM258, TMEM260, TMEM33, TMEM41B, TMF1, TMPO, TMTC2, TNFAIP8, TNFRSF25, TNFRSF9, TNIK, TNKS, TNRC6A, TNRC6C, TOB1, TOP2A, TOPBP1, TOX, TP53INP1, TP63, TPI1, TPK1, TPST2, TPX2, TRADD, TRAF1, TRAF3IP3, TRAPPC1, TRERF1, TRIM28, TRIM44, TRIP12, TRPS1, TSC22D3, TSEN54, TSG101, TSPAN32, TSPO, TSPYL2, TTC13, TTC21B, TTC38, TTC39B, TTF1, TTF2, TTK, TTN, TUBA1B, TUBA4A, TUBB, TWF2, TXK, TXNDC17, TYMS, UBASH3B, UBE2E3, UBE2K, UBE2L6, UBE2Q2, UBE3A, UBR7, UBXN1, UCP2, UHRF1, UQCR10, USO1, USP1, USP16, USP28, USP32, USP36, USP9Y, UTY, VAMP5, VAV3, VCL, VIM, VTI1A, WARS2, WASHC5, WDHD1, WDR11, WDR41, WDR44, WDR76, WEE1, WHAMM, WHRN, XAF1, XPO4, XRCC4, XYLT1, YAF2, YARS1, YEATS4, YES1, YPEL5, YWHAH, ZBP1, ZBTB20, ZBTB37, ZBTB38, ZBTB43, ZBTB49, ZC3H12C, ZCCHC17, ZCCHC7, ZDHHC17, ZDHHC7, ZEB1, ZFP36, ZFY, ZFYVE28, ZGRF1, ZHX2, ZMYM2, ZMYM4, ZMYND8, ZNF331, ZNF335, ZNF367, ZNF394, ZNF451, ZNF609, ZNF678, ZNF827, ZNF831

Column: 41467_2026_77847_MOESM6_ESM.xlsx-marker_peaks_cd4-linked_gene
Genes (60): AKT3, ANK3, AOAH, ATF3, ATP8B4, BCL2L11, BHLHE40, BICDL1, CBLB, COTL1, CRTAM, CSGALNACT1, DNMT1, DUSP1, DUSP2, DUSP4, FOS, FOSB, GNLY, GZMK, H1-2, H1-3, HIVEP1, HSP90AA1, HSPA1A, ICOS, IKZF2, IL7R, IRS2, JUNB, LMNA, LYST, MAP3K8, MB21D2, NFKBIA, NKG7, PHLDA1, PRF1, RBPJ, RCAN3, RGCC, RGS1, RRM2, SFMBT2, SGPP2, SLC2A3, SQSTM1, SSBP2, STMN1, TEX14, TGFBR3, TIAM1, TNFAIP3, TRPS1, TTN, TXNIP, VIM, ZC3H12D, ZFP36L2, ZNF331

Column: 41467_2026_77847_MOESM6_ESM.xlsx-marker_peaks_cd8-linked_gene
Genes (70): ABLIM1, ABTB3, AOAH, AUTS2, BACH2, BCL2L11, BHLHE40, BICDL1, CCL3, CD44, COTL1, CSGALNACT1, DNMT1, DUSP2, DUSP4, FAM53B, FGFBP2, FLNB, FOS, FOSB, GAPDH, GNLY, GPR183, GZMB, GZMK, H1-2, HIVEP1, HPGD, HSPA1A, ICOS, IKZF2, IL7R, JUNB, KLF6, LMNA, LYST, MCTP2, NELL2, NFKBIA, NKG7, NR4A2, PHLDA1, PRF1, RBPJ, RCAN3, RGS1, RNF19A, RORA, RRM2, SETBP1, SFMBT2, SGPP2, SIPA1L1, SLC2A3, SNED1, SNX9, SQSTM1, STMN1, TEX14, TGFBR3, TIAM1, TIGIT, TNFAIP3, TOX, TRPS1, TXNIP, VIM, YBX3, ZEB2, ZFP36L2
